Paper: PMC9069779
Source: Rummagene, which extracts columns of genes from supplementary tables. Genes are given as human symbols even where the study used another organism, and not in the table's order.

Column: 40959_2022_Article_136.nxml--Gene_symbol
Caption: Ten hypertension-related genes were curated from the literature (Table **1**)  Hypertension-related genesRENACEAGTR1AGTCYP11B2NOS3PTGISADD1INSRNPPA
Genes (10): ACE INSR AGTR1 NPPA CYP11B2 REN ADD1 NOS3 AGT PTGIS
